Paper: PMC9645625
Source: Rummagene, which extracts columns of genes from supplementary tables. Genes are given as human symbols even where the study used another organism, and not in the table's order.

Column: pone.0276233.s001.docx-0-POLR1C
Caption: The 415 genes screened in this study.(DOCX)  Click here for additional data file
Genes (14): PROKR2, RAF1, RPGR, SEMA3E, SLC17A8, SLC44A4, SMARCB1, SOX2, SUCLG1, THOC1, TMPRSS3, TRIOBP, TXNL4A, USH2A

Column: pone.0276233.s001.docx-0-POLR1D
Caption: The 415 genes screened in this study.(DOCX)  Click here for additional data file
Genes (14): PRPS1, RDX, RPS6KA3, SERAC1, SLC19A2, SLC4A11, SMPX, SOX9, SYNE4, THRB, TMPRSS4, TRMU, TYMP, VHL

Column: pone.0276233.s001.docx-0-POU3F4
Caption: The 415 genes screened in this study.(DOCX)  Click here for additional data file
Genes (14): PRRX1, RECQL4, RRM2B, SERPINB6, SLC22A4, SLC52A2, SNAI2, SPARC, TBC1D24, TIMM8A, TNC, TSHZ1, TYR, WBP2

Column: pone.0276233.s001.docx-0-POU4F3
Caption: The 415 genes screened in this study.(DOCX)  Click here for additional data file
Genes (13): PTPN11, REST, S1PR2, SERPINF1, SLC25A4, SLC52A3, SNX10, SPTBN4, TBX22, TJP2, TSPEAR, UBR1, WFS1

Column: pone.0276233.s001.docx-0-PPIB
Caption: The 415 genes screened in this study.(DOCX)  Click here for additional data file
Genes (13): PTPRQ, RIPOR2, SALL1, SERPINH1, SLC26A4, SLC9A1, SOD1, SQSTM1, TCIRG1, TMC1, TUBB4A, UGT1A1, WHRN

Column: pone.0276233.s001.docx-0-PPIP5K2
Caption: The 415 genes screened in this study.(DOCX)  Click here for additional data file
Genes (14): PTPRR, RNASEH1, SALL4, SETBP1, SLC26A5, SLITRK6, SOD2, ST3GAL5, TCOF1, TMEM126A, TNFSF11, TUBB4B, UQCC2, XPNPEP3

Column: pone.0276233.s001.docx-0-PQBP1
Caption: The 415 genes screened in this study.(DOCX)  Click here for additional data file
Genes (14): RAB23, RNASET2, SCO1, SIX1, SLC29A3, SMAD4, SOST, STRC, TECTA, TMEM132E, TP63, TWIST1, USH1C, YAP1

Column: pone.0276233.s001.docx-0-PROK2
Caption: The 415 genes screened in this study.(DOCX)  Click here for additional data file
Genes (13): RAB40AL, ROR1, SEC23A, SIX5, SLC33A1, SMARCA4, SOX10, SUCLA2, TFAP2A, TMIE, TPRN, TWNK, USH1G

Column: pone.0276233.s004.xlsx-RawData-Gene_Symbol
Caption: The original data of this study.(XLSX)  Click here for additional data file
Genes (389): ABCD1, ABHD12, ABHD5, ACO2, ACOX1, ACTB, ACTG1, ADCY1, ADGRV1, ADI1, AIFM1, AK2, ALMS1, ALX3, ALX4, ANKH, ANKRD11, AP1S1, ARSL, ASPA, ATP1A3, ATP2B2, ATP6V1B1, ATP6V1B2, ATRX, BAG2, BCAP31, BCL2L2-PABPN1, BCOR, BCS1L, BDP1, BEAN1, BMP1, BRAF, BSND, BTD, C10orf105, C1orf50, CABP2, CACNA1D, CATSPER2, CCDC50, CD151, CDC14A, CDH23, CEACAM16, CHD7, CHM, CHSY1, CIB2, CIDEA, CISD2, CKMT1B, CLCN7, CLCNKA, CLCNKB, CLIC5, CLPP, CLRN1, COCH, COL11A1, COL11A2, COL1A1, COL1A2, COL2A1, COL4A3, COL4A4, COL4A5, COL4A6, COL9A1, COL9A2, COLEC10, COLEC11, COQ6, COX6B1, CRTAP, DCDC2, DCHS1, DDX11, DHODH, DIABLO, DIAPH1, DIAPH3, DLX5, DMP1, DMXL2, DNA2, DNAJC17, DNAJC3, DNMT1, DSPP, DVL1, ECM1, EDN1, EDN3, EDNRA, EDNRB, EFTUD2, EHMT1, ELAC2, ELMOD3, ENPP1, ENTPD5, EPS8, EPS8L2, ERAL1, ERCC6, ERCC8, ESPN, ESRP1, ESRRB, EYA1, FAM131C, FANCI, FAT4, FGF3, FGF9, FGFR1, FGFR2, FGFR3, FKBP10, FKBP14, FLNB, FLVCR2, FOXC1, FOXI1, FREM1, FUCA1, FXN, GAB1, GALE, GATA3, GDF3, GDF5, GFER, GIPC3, GJB2, GLYAT, GMPPA, GMPPB, GNAI3, GPC3, GPSM2, GRHL2, GRXCR1, GRXCR2, GSC, GSDME, GSTP1, GSTT1, GSTT4, GUCY2D, HARS1, HARS2, HGF, HMX1, HOMER2, HOXA1, HOXB1, HPD, HSD17B4, HSPA1A, HSPA1L, HSPA2, IARS2, IDS, IFITM5, IFNLR1, IGF1, IL13, ILDR1, IRX5, ITM2B, KARS1, KCNJ10, KCNQ1, KCNQ4, KRT9, LAMA3, LARS2, LHX3, LMNA, LMX1A, LOXHD1, LRP2, LRP4, LRTOMT, MAF, MAN2B1, MANBA, MARVELD2, MASP1, MCM2, MEOX1, MET, MFN2, MGP, MITF, MPZ, MPZL2, MSRB3, MYH14, MYH9, MYO15A, MYO1E, MYO3A, MYO6, MYO7A, NARS2, NBPF10, NBPF19, NBPF20, NDRG1, NDUFAF2, NEFL, NELL2, NF2, NLRP3, NOP56, NSD1, OFD1, OPA1, OTOA, OTOF, OTOG, OTOGL, P2RX2, P3H1, PABPN1, PAX1, PAX2, PAX3, PCDH15, PCDH9, PDE1C, PDSS1, PDSS2, PDZD7, PEX1, PEX10, PEX11B, PEX12, PEX14, PEX16, PEX19, PEX2, PEX26, PEX3, PEX5, PEX6, PEX7, PGBD3, PHYH, PIGL, PJVK, PLCB4, PLOD3, PLP1, PMP22, PNPT1, POLD1, POLG, POLG2, POLR1C, POLR1D, POLR3H, POU3F4, POU4F3, PPIB, PPIP5K2, PQBP1, PROK2, PROKR2, PRPS1, PTPN11, PTPRB, PTPRQ, PTPRR, RAB23, RAF1, RDX, RECQL4, REST, RIPOR2, RNASEH1, RNASET2, ROR1, RPGR, RPS6KA3, RRM2B, S1PR2, SALL1, SALL4, SCO1, SCO2, SEC23A, SEMA3E, SERAC1, SERPINB6, SERPINF1, SERPINH1, SETBP1, SFTPC, SIX1, SIX5, SLC17A8, SLC19A2, SLC22A4, SLC25A4, SLC26A4, SLC26A5, SLC29A3, SLC33A1, SLC44A4, SLC4A11, SLC52A3, SLC9A1, SLC9B1, SLITRK6, SMAD4, SMARCA4, SMARCB1, SMIM35, SMPX, SNX10, SNX22, SOD1, SOD2, SOST, SOX10, SOX9, SPARC, SPATA22, SPTBN4, SQSTM1, ST3GAL5, STRC, SUCLA2, SUCLG1, SYNE4, TBCEL-TECTA, TBX22, TCIRG1, TCOF1, TECTA, TERF2IP, THOC1, THRB, TIMM8A, TJP2, TMC1, TMEM132E, TMIE, TMPRSS3, TMPRSS4, TNC, TNFRSF11A, TNFRSF11B, TNFSF11, TP63, TRIOBP, TRMU, TSHZ1, TSPEAR, TUBB4A, TXNL4A, TYMP, UBR1, UGT1A1, UGT1A10, UGT1A3, UGT1A4, UGT1A5, UGT1A6, UGT1A7, UGT1A8, UGT1A9, UQCC2, USH1C, USH1G, USH2A, USP14, UTS2B, VHL, WBP2, WFS1, WHRN, XPNPEP3, YAP1

Column: pone.0276233.s004.xlsx-SelectedGene-Gene_Symbol
Caption: The original data of this study.(XLSX)  Click here for additional data file
Genes (41): ADGRV1, ANKRD11, ATRX, BMP1, CATSPER2, COL11A1, DSPP, ESPN, FKBP10, FLNB, FOXC1, GFER, GSC, GSDME, KCNJ10, LAMA3, MYH9, MYO15A, NLRP3, OTOG, PCDH15, PDSS1, PLOD3, RDX, RIPOR2, RPGR, SERPINB6, SIX5, SLC26A5, UGT1A1, UGT1A10, UGT1A3, UGT1A4, UGT1A5, UGT1A6, UGT1A7, UGT1A8, UGT1A9, USH1G, VHL, WBP2
